Source: Rummagene, which extracts columns of genes from supplementary tables. Genes are given as human symbols even where the study used another organism, and not in the table's order.

Genes (21): BCL11A BTAF1 CBX3 CBX4 CEBPG COPS2 CTNNB1 CUX1 EZH2 HES1 ID1 JUND LRP5 MYT1L PAX2 PAX3 PAX5 PAX7 PPARGC1A RARA WNT4
Column: v1.xml-Table_1-siRNA_Inhibitor_Treatment

Paper: PMC3086586
